Source: Rummagene, which extracts columns of genes from supplementary tables. Genes are given as human symbols even where the study used another organism, and not in the table's order.

Genes (27): ADIPOQ, CALD1, CD4, CD68, CD8A, CDH1, DES, DPP4, FN1, IL6, KRT14, KRT19, MGP, MYH11, PDGFRB, PDPN, PECAM1, PIEZO1, PIEZO2, PLIN1, PTK2, PTPRC, S100A4, SPP1, TAGLN, VIM, YAP1
Column: v1.xml-Table_2-CODEX_marker

Paper: PMC12768301
